Paper: PMC13621653
Gene lists read by software from the paper's tables and supplementary files (Rummagene). Names were converted to human gene symbols, whatever the organism studied; row order is not kept.

Column: 12974_2026_4062_MOESM1_ESM.docx-2-Antigen
Genes (6): CD69, PTPRC, CD8A, TNF, CD4, IL2
